Gene lists read by software from the paper's tables and supplementary files (Rummagene). Names were converted to human gene symbols, whatever the organism studied; row order is not kept.

Genes (115): CTSB, GSTP1, SCGB3A1, S100A6, CST1, HBD, CHI3L2, HK3, GC, MUC5B, GSN, CST4, ENO1, TTR, PLTP, WDR1, ENDOU, OLFM4, CALR, CAT, KLK1, MYH9, LRG1, APOA1, CTSD, C3, PIGR, TF, HTN1, A2M, PIP, S100A9, IGLL5, HPX, KRT5, JCHAIN, AMY1B, NUCB1, BPIFB2, HP, SERPINA3, MUC7, VIM, SPARCL1, KRT9, ARPC2, KRT1, GPI, IGLL1, CRNN, PRDX4, BLMH, KRT10, PPIB, YWHAZ, ALB, C6orf58, HEXA, SERPINA1, MMP8, CST5, TCN1, LCN1, PAM, CLIC1, PLBD1, CPE, LYZ, HBA2, LCP1, S100A8, ARHGDIA, PFN1, FAM3D, ORM1, MPO, KRT2, LGALS3BP, SMR3B, AZU1, H4C8, FGA, PYGL, AZGP1, RAB7A, DPP4, B2M, MMP9, BPIFB1, TKT, CP, ALDH3A1, A1BG, CRISP3, DSG3, FGB, PRR27, TMPRSS11D, MSN, TIMP1, BPIFA1, TALDO1, CA6, S100P, ZG16B, BPIFA2, PRTN3, GRN, CAPZB, PRDX6, CSTB, CST2, PEBP1, HBB, A2ML1
Column: 12967_2018_1669_MOESM11_ESM.xls-STRING_protein_annotations-node
Caption: excluding proteins without information in the STRING database. The protein–protein interaction (PPI) network contained **11**  Additional file 11. Detailed information from the PPI analysis of target proteins

Genes (86): MMP8, KRT10, HPX, A2M, S100A8, BPIFA2, SERPINA1, FGB, MPO, HBA2, RAB7A, HK3, C3, PIP, CHI3L2, PRTN3, FGA, GSTP1, WDR1, VIM, S100A9, PLTP, CPE, LYZ, PAM, PPIB, KRT1, SMR3B, ORM1, CP, CAT, MSN, YWHAZ, BPIFB1, IGLL1, GSN, PIGR, TF, CALR, ENO1, IGLL5, CRISP3, HBD, TALDO1, PEBP1, CLIC1, CSTB, PRDX4, SERPINA3, LRG1, PRDX6, GPI, CST2, HBB, GC, MUC7, HP, CST1, ARPC2, CA6, AMY1B, LCN1, MUC5B, TTR, ARHGDIA, TKT, HTN1, APOA1, CTSB, DSG3, TCN1, AZGP1, CST5, DPP4, B2M, CTSD, A1BG, NUCB1, LCP1, KRT2, AZU1, ALB, MMP9, LGALS3BP, CAPZB, TMPRSS11D
Column: 12967_2018_1669_MOESM11_ESM.xls-STRING_interactions-node1

Genes (81): CALR, PYGL, MUC7, CTSB, BPIFB2, TALDO1, CTSD, PRDX6, MPO, PPIB, H4C8, HEXA, A2M, C3, ARPC2, AZGP1, TMPRSS11D, BPIFA2, CST1, ARHGDIA, VIM, PIP, LRG1, RAB7A, ENO1, CST5, LCP1, DPP4, APOA1, CLIC1, SERPINA3, PEBP1, GSN, CST4, LGALS3BP, MYH9, CSTB, CST2, PRTN3, HK3, PFN1, KLK1, BPIFA1, AZU1, KRT1, IGLL1, LYZ, SERPINA1, TIMP1, TTR, MMP9, JCHAIN, HBA2, TF, FGA, CAT, HTN1, KRT5, PIGR, MMP8, KRT10, ALDH3A1, MSN, A1BG, ORM1, CAPZB, S100A6, GRN, S100A9, HP, GPI, ALB, FGB, CP, TKT, HPX, S100A8, HBB, BPIFB1, IGLL5, KRT9
Column: 12967_2018_1669_MOESM11_ESM.xls-STRING_interactions-node2

Paper: PMC6202833
